Paper: PMC5352049
Source: Rummagene, which extracts columns of genes from supplementary tables. Genes are given as human symbols even where the study used another organism, and not in the table's order.

Column: oncotarget-08-1213.nxml--Gene_Symbol
Caption: Ten highly up-regulated and **1**  Top 10 genes up- and down-regulated in Pexa-Vec resistant hematologic cancer cell linesLEF1PVRIGSLFN11LPPCECR1ARHGEF6IRX3STAMBPL1IGFBP2CD1DCD151AHNAKTRIP6LGALS1MGST1SRGNCCND2CCDC50ITGB7PDLIM1
Genes (20): ADA2 AHNAK ARHGEF6 CCDC50 CCND2 CD151 CD1D IGFBP2 IRX3 ITGB7 LEF1 LGALS1 LPP MGST1 PDLIM1 PVRIG SLFN11 SRGN STAMBPL1 TRIP6
